Source: Rummagene, which extracts columns of genes from supplementary tables. Genes are given as human symbols even where the study used another organism, and not in the table's order.

Genes (15): PPEF2, CNIH1, PHYHIP, ABAT, SPTSSB, NHEJ1, RTBDN, WBP2, GFOD2, TBC1D4, ATF7, RAP2B, SRD5A3, RPTOR, CTBS
Column: 13148_2024_1782_MOESM1_ESM.pdf-9-Gene_Name

Paper: PMC11706074
